Paper: PMC6405989
Gene lists read by software from the paper's tables and supplementary files (Rummagene). Names were converted to human gene symbols, whatever the organism studied; row order is not kept.

Column: 41598_2019_Article_40490.nxml--Gene_Symbol
Caption: The microarray analysis identified **1**  Genes differentially expressed between the three experimental conditionsP ValueAPBB3CLDN15CLEC4GP1CLK2CPLX1GDPD3HUWE1ID1KIAA0922LOC100133930LOC653658LOC728590LOC729200LTB4RLUC7LMAN2C1MCF2LMSH5MTCP1MYO1CNOS3PDGFBPFKFB3PKD1PKD1L2PSMA3RGS11RPL9SAFBSPG7STAT1TIE1TNFRSF25ZBTB46ZNF767ZXDC
Genes (30): APBB3 CLDN15 CLK2 CPLX1 GDPD3 HUWE1 ID1 LTB4R LUC7L MAN2C1 MCF2L MSH5 MTCP1 MYO1C NOS3 PDGFB PFKFB3 PKD1 PKD1L2 PSMA3 RGS11 RPL9 SAFB SPG7 STAT1 TIE1 TMEM131L TNFRSF25 ZBTB46 ZXDC
